Paper: PMC8965837
Gene lists read by software from the paper's tables and supplementary files (Rummagene). Names were converted to human gene symbols, whatever the organism studied; row order is not kept.

Column: Table_1.XLSX-Supplementary_Table_1-Supplementary_Table_1_2685_inflammation-related_genes
Caption: total of 2,685 inflammation-related genes were obtained from the two datasets for further analyses (**Supplementary Table 1**)  Click here for additional data file
Genes (2435): A2M, ABCA1, ABCA3, ABCB1, ABCB11, ABCB4, ABCC1, ABCC2, ABCC3, ABCC6, ABCD1, ABCD2, ABCF1, ABCG1, ABCG2, ABHD12, ABI1, ACAP1, ACE, ACE2, ACHE, ACKR1, ACKR2, ACKR3, ACLY, ACO1, ACOD1, ACP1, ACP5, ACSL1, ACSL6, ACTA1, ACTC1, ACTN1, ACTN3, ACTR1A, ACVR1, ACVR1B, ACVR2A, ADA, ADA2, ADAM10, ADAM15, ADAM17, ADAM19, ADAM28, ADAM30, ADAM33, ADAM8, ADAMDEC1, ADAMTS1, ADAMTS12, ADAMTS13, ADAMTS4, ADAMTS5, ADAMTS7, ADAMTS8, ADAMTS9, ADAR, ADARB1, ADCY3, ADCY7, ADCYAP1, ADCYAP1R1, ADGRB1, ADGRE1, ADGRE2, ADGRE3, ADGRE5, ADGRG1, ADIPOQ, ADIPOR1, ADIPOR2, ADK, ADM, ADM2, ADORA1, ADORA2A, ADORA2B, ADORA3, ADRB1, ADRB2, ADRB3, ADRM1, AFAP1, AFAP1L2, AFP, AGER, AGGF1, AGR2, AGT, AGTR1, AGTR2, AGTRAP, AHCY, AHCYL2, AHR, AHSG, AICDA, AIF1, AIF1L, AIM2, AIMP1, AIRE, AKAP5, AKIRIN2, AKNA, AKR1C1, AKT1, AKT1S1, AKT2, ALB, ALDH2, ALK, ALOX12, ALOX15, ALOX5, ALOX5AP, ALPI, ALPK1, ALPL, AMACR, AMBN, AMBP, AMPD1, AMPD2, AMY1A, ANG, ANGPT1, ANGPT2, ANGPTL2, ANGPTL4, ANGPTL8, ANKRD2, ANKRD26, ANKRD55, ANKZF1, ANO6, ANPEP, ANXA1, AOAH, AOC1, AOC3, AOX1, AP3B1, APBB1IP, APC, APCS, APEX1, APLN, APLNR, APOA1, APOA2, APOA4, APOA5, APOB, APOBEC3G, APOC1, APOC3, APOD, APOE, APOL1, APOL3, APOM, APOO, APP, APPL1, APPL2, AQP1, AQP4, AQP9, AR, AREG, AREL1, ARF6, ARG1, ARG2, ARHGAP30, ARHGAP45, ARHGEF4, ARID3A, ARIH2, ARL4C, ARMS2, ARPC1B, ARPC2, ARRB1, ARRB2, ARRDC4, ARSB, ART1, ASAH1, ASAH2, ASH1L, ASIC1, ASIC2, ASIC3, ASS1, ATF3, ATF4, ATG12, ATG16L1, ATG16L2, ATG5, ATG7, ATOX1, ATP11A, ATP2A2, ATP2B1, ATP2C1, ATP6V0A2, ATP8B1, ATR, ATRN, ATXN2L, AXL, AZGP1, AZU1, B2M, B4GALT1, BABAM2, BACE1, BACH2, BAD, BAHD1, BANK1, BAP1, BAX, BCHE, BCL10, BCL11B, BCL2, BCL2A1, BCL2L1, BCL2L11, BCL2L14, BCL3, BCL6, BCL6B, BDKRB1, BDKRB2, BDNF, BEST1, BEST3, BHLHE41, BIRC2, BIRC3, BIRC5, BLNK, BMP2, BMP3, BMP4, BMP6, BMP7, BMPR1B, BMPR2, BMX, BORCS5, BPI, BPIFA1, BPIFB1, BRAF, BRAP, BRCA2, BRD1, BRD2, BRD4, BSG, BSN, BST1, BST2, BTG2, BTK, BTNL2, BTRC, C1QA, C1QBP, C1QTNF1, C1QTNF12, C1QTNF3, C1QTNF4, C1QTNF9, C1orf53, C2CD4A, C2CD4B, C3, C3AR1, C4A, C4B, C5, C5AR1, C5AR2, C9, C9orf72, CA6, CABS1, CADM1, CALB2, CALCA, CALCRL, CALM3, CALR, CAMK1D, CAMK2D, CAMK4, CAMP, CAPN5, CARD10, CARD11, CARD14, CARD18, CARD8, CARD9, CARMIL2, CARS1, CASP1, CASP12, CASP14, CASP3, CASP4, CASP5, CASP6, CASP7, CASP8, CASP9, CASR, CAT, CAV1, CAV2, CBL, CBR3, CBS, CCDC116, CCDC3, CCDC85B, CCDC88B, CCKBR, CCL1, CCL11, CCL13, CCL14, CCL15, CCL16, CCL17, CCL18, CCL19, CCL2, CCL20, CCL21, CCL22, CCL23, CCL24, CCL25, CCL26, CCL27, CCL28, CCL3, CCL3L1, CCL3L3, CCL4, CCL4L1, CCL4L2, CCL5, CCL7, CCL8, CCN1, CCN2, CCN3, CCN4, CCN6, CCND1, CCNE1, CCNT1, CCR1, CCR2, CCR3, CCR4, CCR5, CCR6, CCR7, CCR8, CCRL2, CCS, CD14, CD151, CD160, CD163, CD180, CD19, CD1A, CD1D, CD200, CD200R1, CD209, CD226, CD24, CD244, CD247, CD248, CD27, CD274, CD28, CD300A, CD300C, CD34, CD36, CD38, CD4, CD40, CD40LG, CD44, CD46, CD47, CD48, CD5, CD55, CD59, CD5L, CD6, CD68, CD69, CD70, CD74, CD80, CD81, CD82, CD83, CD84, CD86, CD93, CD96, CD99, CDA, CDC37, CDC42, CDH1, CDH11, CDH3, CDH5, CDK19, CDK5, CDK5R1, CDK6, CDK8, CDKAL1, CDKN1A, CDKN1B, CDKN2A, CDKN2B, CDNF, CDO1, CDX1, CEACAM1, CEACAM5, CEACAM6, CEBPA, CEBPB, CEBPD, CEBPG, CELA1, CELF1, CEMIP, CEP250, CEP68, CERS6, CFB, CFC1, CFH, CFI, CFL1, CFLAR, CFP, CFTR, CGA, CGAS, CH25H, CHGA, CHGB, CHI3L1, CHIA, CHID1, CHIT1, CHP1, CHRFAM7A, CHRNA4, CHRNA7, CHRNB2, CHST1, CHST2, CHST4, CHST8, CHUK, CIITA, CIRBP, CISD1, CISD2, CISH, CITED2, CKLF, CKM, CLCA1, CLDN1, CLDN11, CLDN2, CLDN3, CLDN5, CLDN8, CLEC16A, CLEC2B, CLEC4A, CLEC4E, CLEC5A, CLEC7A, CLN3, CLOCK, CLTC, CLU, CMA1, CMKLR1, CNR1, CNR2, CNTF, CNTN1, CNTN2, COL18A1, COL1A1, COL2A1, COL6A5, COL7A1, COMMD1, COMMD10, COMP, COMT, COPS5, COQ10A, CP, CPB2, CPEB1, CPEB4, CPTP, CR1, CR2, CRB1, CREB1, CREB3L3, CREB5, CREBBP, CREG1, CREM, CRH, CRHBP, CRHR1, CRLF1, CRLF2, CRP, CRTC3, CRYAB, CSF1, CSF1R, CSF2, CSF2RA, CSF2RB, CSF3, CSF3R, CSNK2A1, CSRP3, CST3, CTAGE1, CTDSP1, CTH, CTHRC1, CTLA4, CTNNB1, CTNNBIP1, CTNND1, CTRB1, CTRB2, CTSA, CTSB, CTSC, CTSD, CTSG, CTSH, CTSK, CTSL, CTSS, CTSV, CTSW, CTSZ, CUEDC2, CUX1, CX3CL1, CX3CR1, CXADR, CXCL1, CXCL10, CXCL11, CXCL12, CXCL13, CXCL14, CXCL16, CXCL17, CXCL2, CXCL3, CXCL5, CXCL6, CXCL8, CXCL9, CXCR1, CXCR2, CXCR3, CXCR4, CXCR5, CXCR6, CYBA, CYBB, CYLD, CYP11B2, CYP19A1, CYP24A1, CYP26B1, CYP27A1, CYP27B1, CYP2C8, CYP2D6, CYP2J2, CYP3A5, CYP4F11, CYP4F8, CYP4V2, CYSLTR1, CYSLTR2, DAB2, DAB2IP, DAGLB, DAP, DAPK1, DBH, DBP, DCBLD2, DCD, DCLRE1B, DCN, DCP1A, DCSTAMP, DDAH1, DDIT4, DDN, DDR1, DDT, DDX21, DDX39B, DEF6, DEFA1, DEFA1B, DEFA3, DEFA5, DEFB1, DEFB103B, DEFB104A, DEFB104B, DEFB114, DEFB126, DEFB4A, DEMA1, DENND1B, DHH, DHX9, DIABLO, DIO2, DIO3, DKK1, DLD, DLG5, DLK1, DLL1, DLL4, DLX4, DMBT1, DMKN, DMP1, DNASE1, DNASE1L3, DNER, DNMT1, DNMT3B, DNTT, DOCK2, DOK3, DPEP1, DPP4, DPP8, DPP9, DPYSL5, DRD3, DRGX, DROSHA, DST, DUOX1, DUOX2, DUOXA1, DUOXA2, DUSP1, DUSP10, DUSP16, DUSP4, DUSP5, DYSF, E2F1, EBI3, ECE1, ECM1, ECRG4, EDIL3, EDN1, EDNRA, EDNRB, EEF1A1, EEFSEC, EFNB1, EFNB2, EGF, EGFL7, EGFR, EGLN1, EGR1, EGR2, EIF2AK1, EIF2AK2, EIF3C, EIF4G1, ELANE, ELAVL1, ELF3, ELN, EMP1, EMP2, EMP3, EN1, ENG, ENHO, ENO1, ENO2, ENPP1, ENPP2, ENPP3, ENTPD1, ENTR1, EOMES, EP300, EPAS1, EPHA2, EPHX1, EPO, EPRS1, EPX, ERAP1, ERAP2, ERBB2, ERBB4, ERBIN, ERCC8, EREG, ERG, ERVW-1, ESM1, ESR1, ESR2, ESRP1, ETS1, ETS2, ETV3, ETV6, EZH2, F10, F11, F11R, F12, F13A1, F13B, F2, F2R, F2RL1, F2RL2, F3, F5, F7, F8, FAAH, FABP4, FADD, FADS1, FADS2, FAM135B, FAM167A, FANCA, FANCD2, FAP, FAS, FASLG, FASN, FBLN5, FBXO32, FCAR, FCGR1A, FCGR2A, FCGR2B, FCGR3A, FCGR3B, FCN1, FCN2, FCRL2, FCRL3, FCRL4, FCRLA, FEM1A, FEN1, FERMT3, FFAR1, FFAR2, FFAR3, FFAR4, FGB, FGF1, FGF10, FGF12, FGF19, FGF2, FGF21, FGF23, FGF7, FGFR1, FGFR3, FGG, FGL2, FHIT, FIBCD1, FIBP, FLG, FLG2, FLI1, FLII, FLNB, FLRT1, FLT1, FLT3LG, FLT4, FMO1, FMOD, FN1, FNDC1, FNDC4, FNDC5, FOLR2, FOS, FOSB, FOSL1, FOSL2, FOXA1, FOXD1, FOXF1, FOXM1, FOXO1, FOXO3, FOXO4, FOXP1, FOXP3, FOXQ1, FPR1, FPR2, FPR3, FREM1, FRMD8, FST, FSTL1, FSTL3, FTO, FUCA1, FUT1, FUT2, FUT7, FXN, FXR1, FYN, FZD5, FZD8, G6PC3, G6PD, GAB2, GABBR1, GADD45GIP1, GAL, GALC, GALNT17, GAPDH, GART, GAS6, GATA2, GATA3, GATD3, GBA1, GBP1, GBP5, GC, GCG, GCH1, GCKR, GCLC, GCLM, GDE1, GDF15, GFER, GFRA1, GGT1, GGT5, GHRHR, GHRL, GHSR, GIP, GIT1, GJA1, GJB1, GKN1, GLG1, GLI1, GLP1R, GLP2R, GLUL, GMFB, GMPS, GNA12, GNA15, GNAI1, GNAI3, GNAO1, GNAS, GP1BA, GPBAR1, GPC3, GPC5, GPER1, GPHB5, GPI, GPNMB, GPR132, GPR137, GPR142, GPR17, GPR18, GPR183, GPR31, GPR32, GPR33, GPR35, GPR4, GPR55, GPR65, GPR68, GPR83, GPR84, GPRC5B, GPS2, GPSM1, GPSM3, GPX1, GPX2, GPX4, GREM1, GRK2, GRK6, GRM3, GRN, GRSF1, GSDMA, GSDMB, GSDMD, GSK3A, GSK3B, GSTM1, GSTO1, GSTP1, GSTT1, GTSF1, GUCY2C, GUCY2D, GZMA, GZMB, H2AX, H2BC1, HAAO, HABP2, HAMP, HAPLN4, HARS1, HAS1, HAS2, HAVCR1, HAVCR2, HBB, HBEGF, HCAR2, HCK, HCN2, HCRT, HCRTR1, HDAC1, HDAC10, HDAC11, HDAC3, HDAC4, HDAC5, HDAC6, HDAC7, HDAC9, HDGF, HERC5, HEY2, HFE, HGF, HIF1A, HIF3A, HJV, HK1, HLA-A, HLA-B, HLA-C, HLA-DPB1, HLA-DQA1, HLA-DQB1, HLA-DRA, HLA-DRB1, HLA-F, HLA-G, HMGA1, HMGB1, HMGB2, HMGCR, HMGN2, HMMR, HMOX1, HMOX2, HNF1A, HNF4A, HNMT, HNRNPA0, HNRNPA1, HNRNPA2B1, HNRNPD, HOMER1, HORMAD2, HOXA10, HP, HPGD, HPN, HPR, HPSE, HPX, HRG, HRH1, HRH4, HSD11B1, HSD3B1, HSD3B2, HSF1, HSH2D, HSP90AA1, HSP90AB1, HSP90B1, HSPA12B, HSPA1A, HSPA1B, HSPA4, HSPA5, HSPA6, HSPA8, HSPB1, HSPD1, HSPE1, HSPG2, HTATIP2, HTR2A, HTT, HYAL1, HYAL2, HYAL3, IAPP, ICAM1, ICAM3, ICAM4, ICAM5, ICMT, ICOS, ICOSLG, IDH1, IDO1, IER3, IFI16, IFI35, IFIH1, IFIT1, IFITM1, IFNA1, IFNA2, IFNA21, IFNAR1, IFNAR2, IFNB1, IFNG, IFNGR1, IFNGR2, IFNL1, IFNL2, IFNL3, IGF1, IGF1R, IGF2, IGF2BP1, IGF2BP3, IGF2R, IGFBP1, IGFBP2, IGFBP3, IGFBP4, IGFBP5, IGFL1, IGFLR1, IGSF6, IKBKB, IKBKE, IKBKG, IKZF1, IKZF2, IKZF3, IL10, IL10RA, IL10RB, IL11, IL12A, IL12B, IL12RB1, IL12RB2, IL13, IL13RA1, IL13RA2, IL15, IL15RA, IL16, IL17A, IL17B, IL17C, IL17D, IL17F, IL17RA, IL17RC, IL17RE, IL17REL, IL18, IL18BP, IL18R1, IL18RAP, IL19, IL1A, IL1B, IL1R1, IL1R2, IL1RAP, IL1RN, IL2, IL20, IL20RB, IL21, IL21R, IL22, IL2RB, IL33R, IL36R, IL38, IL4R, IL6, IL7R, INHBA, IRAK2, IRF1, IRF7, IRGM, ITGA5, ITGB3, ITGB8, KCNA3, KCNJ2, KCNMB2, KIF1B, KLF6, LAMP3, LCK, LCP2, LDLR, LIF, LOC102724197, LPA, LPAR1, LPAR3, LPCAT2, LPCAT3, LPIN1, LPIN2, LPL, LPXN, LRBA, LRFN5, LRP1, LRP5, LRRC19, LRRFIP2, LRRK2, LSP1, LST1, LTA, LTA4H, LTB, LTB4R, LTB4R2, LTBP4, LTBR, LTC4S, LTF, LUM, LXN, LY6E, LY75, LY86, LY96, LYN, LYVE1, LYZ, MACIR, MACROD1, MAFB, MAFG, MAG, MAGI2, MALT1, MAML2, MAN1B1, MANBA, MANF, MAP2K1, MAP2K2, MAP2K3, MAP2K4, MAP2K5, MAP2K6, MAP3K1, MAP3K12, MAP3K14, MAP3K4, MAP3K5, MAP3K7, MAP3K8, MAP3K9, MAP4K4, MAPK1, MAPK13, MAPK14, MAPK3, MAPK7, MAPK8, MAPK9, MAPKAPK2, MAPKBP1, MAPT, MARCKS, MARCO, MAS1, MASP1, MASP2, MAST3, MATN2, MATN3, MAVS, MAZ, MBL2, MC1R, MCAM, MCC, MCL1, MCOLN2, MCPH1, MDK, MDM2, MECP2, MED1, MED14, MEF2C, MEFV, MEP1A, MEP1B, MERTK, MET, METRNL, METTL3, MFGE8, MFHAS1, MGAT3, MGAT4A, MGAT5, MGLL, MGP, MGST2, MICA, MICB, MID1, MIF, MITF, MKRN2, MLANA, MLH3, MLKL, MME, MMEL1, MMP1, MMP10, MMP11, MMP13, MMP14, MMP19, MMP2, MMP25, MMP26, MMP28, MMP3, MMP8, MMP9, MOG, MORC3, MPO, MRC1, MRGPRX2, MRPL13, MRTFA, MS4A2, MS4A6A, MSMP, MSN, MSR1, MST1, MST1R, MSTN, MSTO1, MT-CO2, MT2A, MTDH, MTHFD1, MTHFR, MTMR3, MTOR, MTTP, MTUS1, MUC1, MUC13, MUC16, MUC17, MUC19, MUC2, MUC4, MUC5AC, MUC6, MVK, MX1, MX2, MXD1, MYC, MYD88, MYH9, MYLK, MYLK3, MYO9B, MYOC, MYOCD, NAALADL2, NAIP, NAMPT, NAPEPLD, NAT1, NAT2, NAV3, NAXE, NCAM1, NCF1, NCOR2, NCR1, NCR3, NCR3LG1, NCS1, NCSTN, NDFIP1, NDP, NDRG1, NDST1, NDUFAF1, NEDD4L, NEDD9, NEK7, NELL1, NES, NEUROG3, NFAM1, NFASC, NFAT5, NFATC1, NFATC2, NFATC3, NFATC4, NFE2L1, NFE2L2, NFIA, NFIL3, NFKB1, NFKB2, NFKBIA, NFKBID, NFKBIL1, NFKBIZ, NFX1, NGF, NGFR, NINJ1, NIPSNAP1, NKRF, NKX2-3, NKX3-1, NKX6-3, NLRC3, NLRC4, NLRC5, NLRP1, NLRP10, NLRP12, NLRP14, NLRP2, NLRP3, NLRP4, NLRP6, NLRP7, NLRP9, NLRX1, NMI, NMU, NMUR1, NOD1, NOD2, NOL3, NONO, NOS1, NOS2, NOS3, NOSTRIN, NOTCH1, NOTCH2, NOTCH3, NOTCH4, NOX1, NOX4, NOX5, NPAS3, NPBWR1, NPFF, NPFFR2, NPPA, NPPB, NPPC, NPR1, NPSR1, NPTX2, NPY, NPY5R, NQO1, NR0B2, NR1D1, NR1D2, NR1H2, NR1H3, NR1H4, NR1I2, NR2C2, NR2F2, NR3C1, NR3C2, NR4A1, NR4A2, NR4A3, NR5A2, NRAS, NRG1, NRP1, NRP2, NRROS, NT5C3A, NT5E, NTF3, NTN1, NTRK1, NTRK3, NTS, NTSR1, NUCB2, NUCKS1, NUDC, NUDT15, NUP85, NUPR1, NUSAP1, NXPE1, NXPE4, OASL, OCLN, OCSTAMP, ODAM, OGG1, OLR1, OPRK1, OPRL1, OPRM1, OPTN, ORAI1, ORM1, ORM2, ORMDL3, OSCAR, OSGIN1, OSM, OSMR, OTUB1, OTUD7B, OTULIN, OXER1, OXGR1, OXT, OXTR, P2RX1, P2RX3, P2RX4, P2RX7, P2RY11, P2RY12, P2RY2, P2RY6, PADI2, PADI4, PAG1, PAK1, PANX1, PANX2, PAPPA, PARK7, PARP1, PARP14, PARP4, PARP9, PBK, PBX3, PCDH7, PCSK9, PDCD1, PDCD1LG2, PDCD4, PDCD5, PDE2A, PDE4A, PDE4B, PDE4D, PDE7A, PDGFA, PDGFB, PDGFRA, PDGFRB, PDLIM2, PDLIM4, PDPK1, PDPN, PDYN, PDZK1IP1, PEAR1, PEBP1, PECAM1, PELI1, PER1, PER2, PF4, PF4V1, PFKFB3, PFKFB4, PFN1, PGF, PGLYRP2, PGLYRP3, PGR, PGRMC1, PHACTR2, PHB1, PHLPP1, PHTF1, PI16, PI3, PI4KA, PIAS3, PIGR, PIK3AP1, PIK3CA, PIK3CB, PIK3CD, PIK3CG, PIK3R5, PIM1, PIM2, PIN1, PINK1, PJA2, PKD1, PKD2, PKM, PLA2G10, PLA2G2A, PLA2G2D, PLA2G2E, PLA2G3, PLA2G4A, PLA2G4B, PLA2G4C, PLA2G5, PLA2G7, PLAA, PLAT, PLAU, PLAUR, PLCB3, PLCE1, PLCG1, PLCG2, PLCH2, PLCL1, PLD2, PLD3, PLD4, PLEK, PLG, PLGRKT, PLK2, PLP1, PLPP3, PLTP, PLXNB2, PMCH, PMPCA, PNKD, PNMA1, PNOC, PNPLA3, POLB, POMC, POMP, PON1, PON2, PON3, POP1, POPDC1, POSTN, POU1F1, POU2F1, PPAN-P2RY11, PPARA, PPARD, PPARG, PPARGC1A, PPBP, PPFIBP1, PPIA, PPIF, PPM1D, PPM1G, PPP1R13L, PPP5C, PPY, PRDM1, PRDX1, PRDX2, PRDX5, PRELP, PRF1, PRG4, PRKAA1, PRKAA2, PRKCA, PRKCB, PRKCD, PRKCI, PRKCQ, PRKCZ, PRKD1, PRKDC, PRKG1, PRKN, PRKRA, PRL, PRLR, PRMT1, PRMT5, PROC, PROCR, PROK1, PROK2, PROM1, PROS1, PROX1, PROZ, PRRC2A, PRTN3, PSEN1, PSEN2, PSMA1, PSMA6, PSMA7, PSMB4, PSMB8, PSMB9, PSMD10, PSMD4, PSMG1, PSORS1C1, PSTPIP1, PTAFR, PTBP1, PTEN, PTGDR, PTGDR2, PTGDS, PTGER1, PTGER2, PTGER3, PTGER4, PTGES, PTGFR, PTGIR, PTGIS, PTGR1, PTGS1, PTGS2, PTHLH, PTK2, PTK2B, PTN, PTPA, PTPN1, PTPN11, PTPN13, PTPN2, PTPN22, PTPN6, PTPRC, PTPRE, PTPRK, PTX3, PUS10, PUSL1, PVR, PXK, PYCARD, PYDC1, PYDC2, PYDC5, PYHIN1, PYY, RAB1A, RAB21, RABEP2, RAC1, RAF1, RANBP2, RAPGEF3, RARB, RARRES1, RARRES2, RASGRP1, RASSF5, RB1, RBCK1, RBM26, RBM4, RBP4, RBPJ, RCAN1, RCAN3, REG1A, REG1B, REG3A, REG4, REL, RELA, RELB, RET, RETN, RETNLB, RETREG1, REV3L, RFTN2, RGCC, RGMA, RGS1, RGS14, RGS16, RGS2, RHBDD3, RHBDF2, RHOA, RHOB, RHOC, RHOG, RIC3, RICTOR, RIGI, RIMBP3, RIPK1, RIPK2, RIPK3, RIT1, RLN1, RMI2, RNASE1, RNASE2, RNASE3, RNASEH2B, RNASEH2C, RNASET2, RNF11, RNF144B, RNF183, RNF2, RNF213, RNF31, RNF40, RO60, ROBO1, ROCK1, ROCK2, ROR2, RORA, RORC, ROS1, RPL13A, RPS19, RPS3, RPS3A, RPS6KA2, RPS6KA4, RPS6KA5, RPS6KB1, RPSA, RSAD2, RSF1, RSPO3, RTN4, RTN4R, RTP4, RUNX1, RUNX3, RXRA, RYR1, S100A1, S100A10, S100A12, S100A4, S100A7, S100A7A, S100A8, S100A9, S100B, S1PR1, S1PR2, S1PR3, SAA1, SAA2, SAA4, SAMD9, SAMHD1, SANBR, SARM1, SATB1, SATB2, SBNO2, SCARB1, SCARF1, SCG2, SCGB1A1, SCN10A, SCN11A, SCN1B, SCN9A, SCNN1A, SCNN1B, SCNN1G, SCRIB, SCUBE1, SCUBE3, SCYL1, SCYL3, SDC1, SDC2, SDC4, SEC61A1, SECISBP2, SELE, SELENOH, SELENOP, SELENOS, SELL, SELP, SELPLG, SEMA3A, SEMA3G, SEMA4D, SEMA7A, SENP8, SERPINA1, SERPINA10, SERPINA12, SERPINA3, SERPINA6, SERPINB1, SERPINB13, SERPINB2, SERPINB3, SERPINB4, SERPINB5, SERPINB9, SERPINC1, SERPIND1, SERPINE1, SERPINE2, SERPINF1, SERPING1, SERPINH1, SESN2, SETD6, SETD7, SETX, SF3B1, SFMBT1, SFRP1, SFRP2, SFRP5, SFTPA1, SFTPB, SFTPC, SFTPD, SGF29, SGK1, SGMS1, SGMS2, SGPP2, SH2D2A, SHARPIN, SHBG, SHH, SHMT1, SHMT2, SHPK, SIGIRR, SIGLEC1, SIGLEC10, SIGLEC11, SIGLEC14, SIGLEC5, SIGLEC7, SIGLEC8, SIGLEC9, SIGMAR1, SIRPA, SIRT1, SIRT2, SIRT6, SIX1, SIX2, SKA2, SKAP2, SLAIN2, SLAMF1, SLAMF7, SLAMF8, SLC10A4, SLC11A1, SLC11A2, SLC15A1, SLC17A9, SLC1A2, SLC22A23, SLC22A3, SLC22A4, SLC22A5, SLC23A1, SLC23A2, SLC26A3, SLC26A4, SLC28A2, SLC2A1, SLC2A14, SLC2A4RG, SLC2A5, SLC2A9, SLC30A8, SLC31A1, SLC31A2, SLC38A8, SLC38A9, SLC39A10, SLC39A11, SLC39A14, SLC39A2, SLC40A1, SLC4A4, SLC5A1, SLC5A2, SLC6A19, SLC6A4, SLC6A9, SLC75A1, SLC7A1, SLC7A2, SLC7A5, SLC7A7, SLC9A1, SLC9A3, SLC9A8, SLCO3A1, SLIT2, SLIT3, SLK, SLPI, SMAD1, SMAD2, SMAD3, SMAD4, SMAD6, SMAD7, SMARCA4, SMC4, SMN1, SMPD1, SMPD3, SMPDL3B, SMURF1, SNAI1, SNAI2, SNAPIN, SNCA, SNX32, SNX9, SOCS1, SOCS2, SOCS3, SOCS5, SOD1, SOD2, SOD3, SOST, SOX17, SOX4, SOX5, SOX9, SP1, SP140, SP3, SPAM1, SPARC, SPARCL1, SPATA2, SPHK1, SPHK2, SPI1, SPINK5, SPINT2, SPN, SPNS2, SPON1, SPP1, SPRED1, SPRED2, SPRY1, SPRY4, SQSTM1, SRC, SRD5A2, SREBF1, SREBF2, SRGN, SRI, SRR, SRSF2, SRSF3, SRSF5, SSTR2, ST3GAL4, ST6GAL1, STAB1, STAB2, STAR, STARD5, STAT1, STAT2, STAT3, STAT4, STAT5A, STAT5B, STAT6, STC1, STEAP4, STIM1, STING1, STK11, STK26, STK39, STMN1, STS, SUCNR1, SULF1, SULT1A1, SULT1A2, SULT2A1, SUMO1, SUPT5H, SYCP1, SYK, SYNJ2BP, TAB1, TAB2, TAB3, TAC1, TAC4, TACR1, TACR3, TAGAP, TANK, TAOK1, TAPBP, TAX1BP1, TBK1, TBX21, TBX5, TBXA2R, TBXAS1, TCF4, TCIRG1, TDO2, TEC, TEK, TERF2IP, TET1, TET2, TF, TFCP2, TFDP2, TFF1, TFF2, TFF3, TFPI, TFRC, TGFA, TGFB1, TGFB2, TGFB3, TGFBI, TGFBR1, TGFBR2, TGM2, TGM5, THADA, THBD, THBS1, THBS4, THEMIS2, THNSL2, THPO, THY1, TIAL1, TIAM1, TICAM1, TICAM2, TIE1, TIFA, TIGIT, TIMP1, TIMP2, TIMP3, TIMP4, TIPE2, TIRAP, TJP1, TKT, TLE1, TLE4, TLN1, TLR1, TLR10, TLR2, TLR3, TLR4, TLR5, TLR6, TLR7, TLR8, TLR9, TM9SF4, TMBIM1, TMBIM6, TMCO1, TMEM100, TMEM119, TMEM178B, TMEM184A, TMEM50B, TMEM9, TMIGD3, TMPRSS11D, TMSB4X, TMX1, TNC, TNF, TNFAIP2, TNFAIP3, TNFAIP6, TNFRSF10A, TNFRSF10B, TNFRSF11A, TNFRSF11B, TNFRSF12A, TNFRSF14, TNFRSF17, TNFRSF18, TNFRSF1A, TNFRSF1B, TNFRSF25, TNFRSF4, TNFRSF6B, TNFRSF8, TNFRSF9, TNFSF10, TNFSF11, TNFSF12, TNFSF13, TNFSF13B, TNFSF14, TNFSF15, TNFSF18, TNFSF4, TNFSF8, TNFSF9, TNIP1, TNIP2, TNIP3, TNK1, TNNI2, TNNI3, TNNT2, TNPO3, TOLLIP, TOP1, TOR1A, TOR2A, TOR3A, TP53, TP53INP1, TP63, TPBG, TPM1, TPMT, TPSAB1, TPSB2, TPSD1, TPSG1, TPST1, TRADD, TRAF1, TRAF2, TRAF3, TRAF3IP2, TRAF4, TRAF5, TRAF6, TRAM2, TRAP1, TRD, TREM1, TREM2, TREML1, TREML4, TREX1, TRG, TRIB1, TRIB2, TRIL, TRIM21, TRIM23, TRIM27, TRIM28, TRIM32, TRIM33, TRIM55, TRIM59, TRIM9, TRPA1, TRPC1, TRPC5, TRPC6, TRPM7, TRPM8, TRPT1, TRPV1, TRPV3, TRPV4, TSC22D3, TSHR, TSLP, TSPAN14, TSPAN18, TSPAN2, TSPAN33, TSPO, TTC7A, TTR, TTYH3, TUBD1, TUG1, TUSC2, TWIST1, TXK, TXN, TXNDC5, TXNIP, TXNRD1, TYK2, TYMP, TYRO3, TYROBP, U2AF1, UBAC2, UBD, UBE2L3, UBE2N, UBQLN4, UBR5, UCN, UCN2, UCN3, UCP2, UFL1, UMOD, UNC13D, UNC5CL, USF1, USP11, USP18, USP25, USP4, USP47, USP7, VASH1, VCAM1, VCAN, VDR, VEGFA, VENTX, VGLL3, VIM, VIP, VIPR1, VIPR2, VNN1, VNN2, VPS35, VPS45, VSIG4, VSTM1, VTCN1, VTN, VWF, WAS, WDPCP, WDR83, WFDC1, WIF1, WNT1, WNT5A, WNT7A, WRN, WT1, WWOX, XBP1, XCL1, XCL2, XCR1, XDH, XIAP, XRCC1, XYLT1, YAP1, YBX1, YDJC, YIPF7, YWHAQ, YWHAZ, YY1, ZAP70, ZBP1, ZC3H12A, ZC3H12C, ZC3H12D, ZEB1, ZFP36, ZFP36L1, ZFP90, ZFP91, ZGPAT, ZMIZ1, ZMPSTE24, ZNF268, ZNF281, ZNF300, ZNF580, ZNF598, ZNF7, ZNF804A, ZNF831, ZP3, ZPBP, ZPBP2, ZYX
